Paper: PMC8751004
Source: Rummagene, which extracts columns of genes from supplementary tables. Genes are given as human symbols even where the study used another organism, and not in the table's order.

Column: ijerph-19-00382.nxml--Protein_Name
Caption: pathological mechanism involving in NIHL [15]. Thus, these six DEPs were selected for validation (**Table 2**)  Representative inflammation and autophagy-related DEPs involving in NIHL identified by tandem mass tag (TMT)-labeling quantitative proteomic analysisITGA1KNG1CFIFGF1AKT2ATG5
Genes (6): ATG5, ITGA1, FGF1, KNG1, AKT2, CFI
